Paper: PMC10832565
Gene lists read by software from the paper's tables and supplementary files (Rummagene). Names were converted to human gene symbols, whatever the organism studied; row order is not kept.

Column: MBT2-17-e14369.nxml-TABLE_1-Dicarboxylic_acids
Genes (8): C5 C9 C7 C3 C4A C12orf57 C2 C6
